Paper: PMC3086304
Gene lists read by software from the paper's tables and supplementary files (Rummagene). Names were converted to human gene symbols, whatever the organism studied; row order is not kept.

Column: bcbcr-2009-047.nxml--Pro-apoptotic
Caption: is mainly governed by the net ratio of pro-apoptotic and anti-apoptotic Bcl-2 family members (**Table 1**)  Bcl-2 family membersBAXBAKBOKBADBIDBIKBLK
Genes (7): BAD BAK1 BAX BID BIK BLK BOK
